Paper: PMC4150988
Gene lists read by software from the paper's tables and supplementary files (Rummagene). Names were converted to human gene symbols, whatever the organism studied; row order is not kept.

Column: 41388_2014_BFonc2013581_MOESM17_ESM.xls-Supplementary_Table_5-Unnamed_4
Caption: Supplementary Table 5 (XLS 33 kb)
Genes (6): BRAF EGFR ERBB2 KRAS NRAS PIK3CA
